Gene lists read by software from the paper's tables and supplementary files (Rummagene). Names were converted to human gene symbols, whatever the organism studied; row order is not kept.

Genes (9): BRCA2, BRCA1, MITF, VHL, PALB2, MSH6, BRIP1, CHEK2, MSH2
Column: v1.xml-Table_2-Germline_variant

Paper: PMC11813167
